Paper: PMC13500521
Source: Rummagene, which extracts columns of genes from supplementary tables. Genes are given as human symbols even where the study used another organism, and not in the table's order.

Column: Table_1.docx-1-Gene_symbol
Genes (70): ACHE, MAPT, ADRA2A, MMP9, MMP13, XDH, PTGS1, ESR2, PRKCD, TNF, STAT1, FGFR1, AKR1C3, SLC37A4, ALB, CA9, AKR1B10, MMP2, AKR1B1, SRC, ABCB1, RPS6KA3, SLC29A1, TERT, VEGFA, EGFR, FLT1, DYRK1A, PTPN22, PRKCA, CA2, ALDH2, KDR, LDHA, MMP12, ALK, HIF1A, ESR1, CYP1B1, PTGS2, FUT7, MET, IL2, PGD, DNMT1, BCL2L1, IGF1R, NEU4, CA1, MMP14, EDNRA, BCL2, POLB, ALOX5, CA4, TP53, COMT, PLA2G2A, CD38, APP, ADORA3, PGF, ERBB2, ELANE, SERPINE1, KIT, GPR35, PLA2G10, FUT4, MAPK14
